Paper: PMC6353556
Source: Rummagene, which extracts columns of genes from supplementary tables. Genes are given as human symbols even where the study used another organism, and not in the table's order.

Column: NIHMS1505462-supplement-Supplementary_information_3.xlsx-SDHx_variants-Gene; nihms-1505462.nxml--Gene; NIHMS1505462-supplement-Supplementary_information_1.xlsx-Raw_data-SDHx_VUS_before_reclassification
Caption: in FH but had SDHx-variants classified as likely pathogenic or pathogenic (Table 1 and **supplementary material 3**)
Genes (5): SDHA, SDHAF2, SDHB, SDHC, SDHD

Column: NIHMS1505462-supplement-Supplementary_information_1.xlsx-Raw_data-Mutated_gene_somatic_or_germline
Caption: from nine centers, specimens either, snap frozen or formalin-fixed and paraffin-embedded (FFPE) after surgery (**supplementary information 1**)
Genes (17): EPAS1, FH, HRAS, IDH1, IDH2, KIF1B, MAX, MDH2, NF1, RET, SDHA, SDHAF2, SDHB, SDHC, SDHD, TMEM127, VHL
